Paper: PMC7188278
Gene lists read by software from the paper's tables and supplementary files (Rummagene). Names were converted to human gene symbols, whatever the organism studied; row order is not kept.

Column: pone.0232189.s007.xlsx-Sheet2-Unnamed_1
Caption: (range log2 fold change 0.18–1.56) and 135 downregulated (-0.16 - -1.19) (S1D Fig and **S6 Table**)  (XLSX)  Click here for additional data file
Genes (517): TNFRSF11A, MTCL3, MAP3K20, TRIB2, SYT7, PRSS53, ABCA4, RHCG, TAGLN3, KASH5, MYL9, COL1A1, RGCC, INPP1, ITGA9, FSTL3, SOX6, LIPG, BUB1, CRISPLD2, VDR, KRT84, DGKZ, FBP1, AGO4, GPR157, MEMO1, ACOX1, IVL, SRSF6, ITGB6, KRT16, MFHAS1, TOP2A, AP3B2, CD52, FHL5, DCUN1D3, RASSF2, TCF7, LGR4, MARCKSL1, PRR5, SMTN, CTPS1, KRT36, SGPP1, MORN4, SLCO4C1, IER3, DLX5, SERPINC1, KRT31, SLC1A3, HIVEP3, FBN1, SULF1, CMTM5, SLC38A5, SLC16A13, HID1, RORA, NRROS, KLC2, RNF152, TRMU, CECR2, ZBTB43, DRP2, RASL11B, RAB31, GPR156, SENP7, KLHL7, NAP1L1, EBF4, GPR63, RAMP2, DDHD1, NTS, PLB1, LRRC15, DUOX1, TF, ALDH1A3, PYCR1, LYPD6B, UPK1B, DEFB4B, DPYSL2, TOX2, AFAP1L2, GOLGA7B, DSG4, TENT5A, ATF7IP, ACTBL2, TCEAL9, FGF5, BLTP1, PRRC1, C1QTNF3, ITSN1, ATXN1, NCS1, ZC3H11A, NUMB, MSI1, SHC4, PDLIM7, TSEN54, PDPN, PTHLH, CCNB2, MYH10, TAPT1, GP5, PCGF3, MSX2, STBD1, NES, ACVRL1, PDGFRA, CDCA5, UNC5A, CX3CR1, ACTA2, KIF14, NOS1, MSANTD3, DSC2, NIPAL1, MEDAG, ALDOB, TGM6, CSDC2, DZIP1, ZDHHC18, IL25, TMC7, MYL6B, PMEPA1, BTLA, KCNMA1, HOXC13, WNK4, LAP3, SCUBE3, TMEM64, DLGAP5, SLC7A8, CTNND2, ALOXE3, MYO1D, LIMK1, BMP4, RRP7A, PGF, SLC1A1, SERPINB6, KRT82, NPTX2, OTULINL, GJA3, MAP4K5, EFEMP1, PPP1R3B, NR1I2, GPR155, NFAT5, KRT81, NRIP1, LTBP2, HEMK1, CCL17, NPM1, GAS2L3, SLC4A4, SSH2, RAB3IP, VMAC, RAB11FIP5, WIPI1, ANGPTL7, PDCD1, RPTN, GPATCH8, KIF20A, ADCYAP1R1, ADAMTS5, PFKP, SLC1A5, CDC73, TSPAN13, IQGAP3, CDCA3, CFAP45, NKX1-2, STEAP1, CWH43, ZBTB41, THBS2, REEP1, GPX7, STOX1, WIPF3, CUX1, SOX4, PTPRO, GPRC5D, SULT1C4, SERINC5, HPGD, MGLL, FHL2, UNC5B, ABHD3, TCHH, KRT6A, MDFI, TAOK1, KRT7, CRACD, NME3, ALDH2, CAPS, KRT75, CTNNB1, CLMP, SYNPO, AUNIP, OTOP2, DENND1A, SEC62, KRT33A, SYT12, VSTM2B, TSPAN5, LRRC47, PRKRA, ENTPD3, CDS2, IMPDH1, WNT5B, CSRP1, GK5, ATP8A1, SLITRK2, RGS16, PRELID3A, OSMR, ERICH2, TBXAS1, SCN4B, EMILIN3, NONO, PTPRN2, TNIK, RNF182, SNCAIP, CALD1, ADAM17, SLC22A2, SAMD5, APOA1, ZNF618, CLU, ZFP36L1, MYH9, GYG1, PRSS12, TRPV6, GCNT4, CAPN8, EGFL6, ARIH1, FERMT2, SMARCD3, CSNK2A2, RNASE10, KRT17, GALNT16, MKI67, PCSK1, CNTFR, SYNRG, TGFBR3, CALHM5, SRGAP1, ASCL4, BMPER, TPX2, MID1, DCK, NIPSNAP1, ARHGAP32, CRNN, E2F3, VSIG4, GOPC, FAM78B, BAMBI, BPI, IL12RB2, UST, CNN1, RGMB, KRT18, TBC1D8, TESK1, TMEM168, ITGA4, IL31RA, KIF2C, CREB5, ADORA2B, NDE1, RAD51B, KRT33B, TICRR, SNAI3, SPINK8, ACTN1, ACVR1, KIF18A, TSPAN33, TMEFF1, HRCT1, SIRPA, FAM53C, HOXD8, SLC37A2, TENM2, DCAF10, ATP12A, FLNB, SERINC2, TMEM35A, STX1A, FOXE1, FANCL, APEX1, PRR18, DNAH10, SCN11A, NCAPD2, BNC1, KRT6B, ZNF275, DUSP22, GPR141, SLC45A3, SYNE3, NOD1, NUF2, DIRAS2, TMEM74, CLPX, ARHGEF16, PECR, TTYH2, SLC7A1, KPNA5, ABCB9, NRG2, ATP1B1, PDZRN3, MAOB, CAPN12, ADRA1B, PPTC7, LEF1, ERCC6L, SAPCD2, RWDD2A, KRT83, PLK1, BMP8B, RHOJ, GCFC2, ZCCHC2, HS3ST5, CENPF, REM1, DAPK1, TACC1, GPD2, SERPING1, BNC2, DNAJC6, ST6GAL1, KRT72, RCAN2, KLHL29, SLC35F3, FEM1B, KRTAP27-1, FABP3, LY6G6D, KRT86, BCAS1, KAT2B, S100A2, C1QL4, KIAA1755, EFHD1, HTR3A, MEX3A, CNTN2, SMS, SMIM3, HEPHL1, SLCO5A1, DUOXA1, PLEKHB1, HMMR, KCNQ1, ELMOD1, FZD4, CSGALNACT1, LMAN2L, ETNK2, KRT85, PRRT1, DNASE1L3, ALDH18A1, CNN2, BCLAF1, SLC6A12, FCAMR, PDE11A, MTX2, KIF4A, QPRT, MED13, SLC39A10, CYRIA, KIF22, CCNB1, DCLK3, PMS1, DLG2, DBN1, EXOC3, NT5M, NFIL3, ZNF800, PRICKLE2, GFRA2, SYTL2, ERO1B, LIF, FOXN1, FCHO2, TPM1, CPA4, GPX3, IFIT5, PAPPA, HMCN1, NIBAN1, SERPINB11, HAS3, COL13A1, KRT79, ICOSLG, HMCN2, VSIG8, PROCR, PTK7, TRIM33, CENPA, ARHGAP18, FGGY, EXPH5, RABGEF1, TMEM158, KRT39, ADCY9, CLIC4, CCND2, TRPC4, TTC7B, KRABD2, FOXM1, ARG2, HHAT, FMNL3, ARHGAP10, SLC36A2, PADI4, ILDR2, GAPDH, NRP2, NKD1, SLC39A8, SCEL, DCAF17, NDC80, LPIN1, PCYT1B, PRTFDC1, FAM167A, PTGES, HOXD9, GASK1B, ZDHHC2, PLEKHG2, OSBPL1A, VDAC3, COL8A1, DAGLA, VWF, DNMBP, PHYHIPL, KDM1B, KRT34

Column: pone.0232189.s007.xlsx-Sheet2-gene_symbol
Caption: (range log2 fold change 0.18–1.56) and 135 downregulated (-0.16 - -1.19) (S1D Fig and **S6 Table**)  (XLSX)  Click here for additional data file
Genes (489): KRT33B, KRT34, VMAC, VWF, NDE1, SENP7, SERINC5, GJA3, GPD2, GOLGA7B, SRGAP1, RAB3IP, RABGEF1, FANCL, PDCD1, GPR157, MARCKSL1, TMEM158, EFHD1, KIF22, MSI1, PYCR1, NUF2, HOXC13, HTR3A, RGMB, NFAT5, PTPRO, TAPT1, RGS16, MYL6B, E2F3, MEDAG, CLU, PRSS12, PCYT1B, GCFC2, LEF1, GAS2L3, CECR2, ADRA1B, CLPX, BAMBI, DNASE1L3, BLTP1, DUOXA1, ABHD3, IER3, ASCL4, KLHL7, TMEFF1, SLC35F3, ZNF800, BTLA, CALD1, DZIP1, KRT79, PLEKHB1, SLC1A3, UPK1B, MDFI, CSGALNACT1, TMEM35A, ST6GAL1, TF, PRTFDC1, TRIM33, BUB1, AFAP1L2, CYBRD1, EGFL6, IMPDH1, SMARCD3, OTULINL, MTX2, ANGPTL7, MID1, NPTX2, ARG2, TNIK, PLEKHG2, CDCA3, OSMR, NRG2, ATP12A, ACTA2, IL12RB2, BCLAF1, STOX1, TRPC4, SYT7, FERMT2, RNF182, SAPCD2, LAP3, CFAP45, NDC80, HID1, COL13A1, GYG1, APEX1, CSRP1, LGR4, KLHL29, MFHAS1, SLC7A8, SLC38A5, TCF7, HRCT1, GPRC5D, KRT83, CRACD, ATP1B1, CD52, SGPP1, NME3, HHAT, TPX2, IL25, CCNB2, PDLIM7, ABCB9, CTNNB1, ARHGEF16, DCAF10, FEM1B, CRNN, DENND1A, GPR156, MED13, LTBP2, ZFP36L1, UNC5B, NRIP1, RNF152, ITSN1, NAP1L1, TMPRSS11E, IQGAP3, ITGA4, UST, ARHGAP18, RNF227, CDS2, MORN4, KRT86, GASK1B, KCNQ1, HMMR, NES, VSTM2B, SYNRG, HPGD, PAPPA, ABCA4, NUMB, NOD1, VDR, ACOX1, RHOJ, KRT33A, CNTN2, FBN1, KLC2, GAPDH, CYRIA, HEPHL1, PRR5, PRKRA, LIPG, NRP2, SYNPO, AP3B2, STBD1, LPIN1, ZCCHC2, TOP2A, KRT17, PFKP, WNK4, ACTBL2, TSEN54, GCNT4, PROCR, SULF1, RWDD2A, TMEM168, MGLL, PTGES, NIPAL1, LRRC15, FOXM1, OSBPL1A, CSNK2A2, PLB1, PECR, TOX2, SLC39A8, PPTC7, DLX5, CNN2, BMPER, SLC37A2, DCLK3, HAS3, SSH2, ERO1B, CTNND2, UNC5A, FABP3, CCNB1, QPRT, LYPD6B, GFRA2, GPR155, HEMK1, SYT12, SEPTIN9, PRSS53, SULT1C4, DDHD1, FOXE1, NCAPD2, PTHLH, RCAN2, NIBAN1, GPATCH8, FZD4, FMNL3, ZNF618, ADCYAP1R1, TESK1, CAPN12, NTS, ITGB6, SERPINB6, STX1A, VDAC3, MEMO1, MYH10, ILDR2, SERINC2, CCL17, TRPV6, WIPF3, PRRC1, KRT75, DNAH10, KRT31, ALDH2, SCUBE3, AGO4, GPR141, ADORA2B, KIF14, TAOK1, KCNMA1, TMEM64, TGM6, KRT85, RAB11FIP5, FAM78B, APOA1, WNT5B, CWH43, NFIL3, MSANTD3, COL8A1, SMTN, CNN1, NONO, PMS1, ZBTB43, TENT5A, ENTPD3, SCN4B, DAGLA, PDZRN3, ACVR1, NIPSNAP1, NKX1-2, FAM53C, GK5, KPNA5, BNC1, MYL9, KRT39, FGGY, FOXN1, RASL11B, SLCO4C1, IKZF2, ERCC6L, DCK, HOXD9, ADAM17, PTPRN2, FAM167A, KRABD2, HMCN2, PCGF3, BPI, WIPI1, PRELID3A, BCAS1, SLC7A1, KRT82, SLC1A1, MYO1D, CPA4, ATP8A2, LRRC47, ALDH18A1, SNAI3, MAP4K5, SLC16A13, VSIG4, DBN1, CENPF, SERPING1, PDGFRA, TMC7, DSC2, CRISPLD2, FBP1, TSPAN33, NCS1, KRT72, ITGA9, KRT16, FHL5, CDC73, TRIB2, TCEAL9, BMP4, MYH9, DEFB4B, SCEL, NPM1, SLITRK2, MAOB, TTC7B, TENM2, MSX2, SEPTIN11, DUOX1, LIF, NT5M, SHC4, ALDOB, INPP1, PGF, CREB5, CTPS1, THBS2, PRRT1, ALOXE3, KDM1B, EXPH5, ACVRL1, ACTN1, RAB31, DPYSL2, SERPINB11, PLK1, KIF18A, KASH5, KRTAP3-1, PRICKLE2, FHL2, SLC39A10, NKD1, SLC45A3, DGKZ, TSPAN5, SYTL2, CENPA, SLC4A4, CLMP, TTYH2, ZDHHC18, DNMBP, EXOC3, HMCN1, SEC62, EXD2, DSG4, KIAA1755, RASSF2, KAT2B, DAPK1, PHYHIPL, KRT84, PMEPA1, PADI4, ZDHHC2, TACC1, RORA, IL31RA, PPP1R3B, BNC2, ELMOD1, DRP2, DIRAS2, KRTAP27-1, SLC22A2, FSTL3, TAGLN3, SMIM3, DUSP22, OTOP2, ARHGAP10, KRT6B, CDCA5, CSDC2, SMS, DCUN1D3, LMAN2L, C1QL4, CLIC4, CAPN8, TNFRSF11A, ATF7IP, PCSK1, SRSF6, ZC3H11A, TMEM74, TSPAN13, FCHO2, KRT7, DLG2, EBF4, KIF2C, COL1A1, DCAF17, HS3ST5, TPM1, ADAMTS5, NR1I2, ARIH1, MEX3A, LY6G6D, TBC1D8, TRMU, FGF5, EFEMP1, CCND2, ALDH1A3, KIF20A, DNAJC6, ARHGAP32, TBXAS1, HOXD8, CNTFR, SNCAIP, RNASE10, CX3CR1, SLC6A12, RHCG, NRROS, FLNB, CUX1, NOS1, RAMP2, SLC1A5, ZBTB41, ADCY9, KIF4A, REM1, PTK7, TGFBR3, GPX7, SERPINC1, SOX6, RGCC, CMTM5, KRT81, ETNK2, HIVEP3, RAD51B, CAPS, SLCO5A1, KRT36, ATP8A1, EMILIN3, TICRR, INTS6L, SYNE3, LIMK1

Column: pone.0232189.s004.xlsx-Sheet2-Unnamed_1
Caption: upregulated (0.20–2.77) and 945 downregulated genes in IBH-LE (-0.20 - -2.14) (S1B Fig and **S3 Table**)  (XLSX)  Click here for additional data file
Genes (1336): CCDC13, KCNA2, B3GNT5, CD68, ASB5, TMTC1, UNC13D, LRP8, NPC2, ACTC1, MYRF, CA8, ZNF416, SLC22A15, MICU3, ARRDC3, PHOSPHO2, EMP2, CDKN2B, TMEM97, TULP1, IPO11, ARHGEF37, TMEM178B, CELF4, LYSMD2, RORB, AFMID, MSANTD3, S100A12, CHIT1, LYSMD3, FKBP7, HAS3, SF1, ARHGAP44, RNF19B, STAC, DPY19L1, RPL22L1, KLF15, SLC25A12, HID1, SYT16, DSP, CNIH4, MLNR, ARRB1, PLOD2, TMC4, SYT11, BTNL9, ZNF852, SLC25A23, EXOC5, CLDN19, RPS6KA5, BST1, TNIP3, EBP, POU3F3, S100A9, RABGAP1L, MTHFR, RIMKLA, NLGN4X, OLFM1, AKAP12, LRRC18, S100A4, KHK, KRT8, LCN9, CYP2W1, ARHGAP8, POPDC2, ADRA2A, GALE, KCNN2, DCUN1D5, ADAM23, TAT, SLC7A3, WFDC2, DEFB4B, STEAP4, PPIA, RAB15, PLA2G2D, BAX, MYOCD, GMPR, AKR1A1, GABRA2, RTL5, OGN, ARHGEF38, TM4SF19, PLAC8, DSC2, ADAM8, KYAT1, TNS1, PRCP, GRIK3, JPH2, FAM162B, SGSH, CDK7, PMEPA1, GFRA3, NTNG1, ETFA, SLC43A3, VSTM2L, IL32, LRRC8A, F3, PKP2, EPYC, HCN1, TAPT1, PRKN, DPP4, ADGRF1, ADGRB1, SLC1A1, MPZ, CADPS2, CRACR2B, ACSM3, CNN1, GNMT, ETV5, OTUD7A, RAD51, ZWILCH, MUC1, PPP1R36, FGF1, NFIX, IKBIP, APOA5, NTRK3, ACADL, GLMP, CHKA, PRR29, SIX1, TMEM47, DNAAF6, EFNB3, KLF11, ECI2, CGNL1, ATXN7L3B, PLA2G12A, FADS6, EZR, CASP3, RARB, TBC1D16, MTFR2, SLC39A8, ANKH, CSNK1A1, PHLPP1, GNAI3, LIMCH1, CXCL16, AP3M1, KLHL5, RHPN2, MTHFD2, TRPV5, HSD11B2, GBGT1, MME, MSRB3, GPX3, PPP2CB, APBA1, FILIP1L, PTHLH, OLFM4, PLTP, L1CAM, LIFR, FHL2, SORBS2, ACTR1A, DSG3, PTN, GAPDH, SPC24, DDX41, FAIM2, DYRK3, SCCPDH, COL6A3, GPRC5A, SSC4D, TRPV6, SDR9C7, IL13RA2, CALM1, IL25, IGF2, ZBTB46, PPP4R4, TXN, SHC3, BLVRA, TMEM150B, GPR37L1, ITIH4, CATSPERB, IL1R2, MOCOS, GSDMD, SORL1, IER3, PLPPR4, PSMB5, RAB6A, CYB5R4, ARSI, USP15, ZNF316, ARSJ, FABP3, LTBP4, UBE2D3, PLCH1, RAB26, MDGA1, CDCA3, REEP1, MAP3K3, ORC5, CCND1, TBX4, BAK1, NCKAP1, FN3K, QSOX1, TESC, AFF2, ERLIN1, ZSCAN25, CDKN1A, CDC45, HDGFL3, RORC, EGF, SCD5, HEMGN, RFX2, PKM, PLA2G6, CLMN, TPM2, GARNL3, GREB1L, OSBPL10, SHISA9, COL4A1, MRPS10, MYO3A, ENPP4, MACF1, PRRG4, PDE8B, PTGER3, ARPC2, ERLIN2, KCNJ15, FZD1, NELL2, ACSL5, DAGLA, CAPN2, ST8SIA5, SLC35F2, NSG1, PRKAG3, TTPA, CFTR, YJEFN3, MMP28, UST, MMP13, GPRASP1, YBX2, MYH11, BAIAP3, CCDC192, COL16A1, CH25H, DHDH, CASP14, TALDO1, HHIPL1, TSPAN1, SCN7A, SERPINB10, MMP7, HSD17B1, CLASP2, IL12RB2, SYNPO2, NME2, CHCHD1, ESPNL, ADGRD1, MPPED2, SLC25A41, INF2, PABPC4L, TREM2, HYKK, MEGF6, EXTL3, PAK1, PLCB4, CLCF1, DPEP3, ARHGEF9, GJB2, CA6, CACNA2D1, VKORC1L1, PDXDC1, MATCAP1, TFAP2B, TUBB, SMC4, SCML1, SLC7A5, FOXP2, NXPH3, OTOGL, DSG1, ELMO1, TRPV3, ARHGAP28, ATP6V1G3, KLHDC7A, IQGAP1, SLC26A11, ANKRD34A, FBXL22, MYO5C, CCDC181, EML5, KRT6A, ATP10A, DDIAS, FBXO33, GPD1, ADAM12, PPA1, MAGI3, GUCY1B1, DIRAS2, IFNGR2, WNT16, VEPH1, EVL, LTBP2, MSN, TRIB2, TMEM182, S100A11, ECE1, LDHA, SERPINE1, ABCC4, VSIG4, NCOA1, SYNM, OSMR, SIPA1L3, ETNPPL, RAB7B, RIMS3, ABHD16A, RGN, ANXA9, NADK2, PCGF3, CAPN9, GLB1, GTF2H4, NEXN, MB, PAX9, ZSCAN26, PRDM8, NOL3, ARPC3, LRRC75B, SPATS2, DHFR, GALNT13, IGSF3, ZNF395, TAX1BP3, ORC1, MGAT4A, TOR1AIP2, PPP1R12B, VEGFC, RAB6B, SP9, MYB, ACTN2, ENO1, SLC2A4RG, JRK, SLC17A5, ADGRG6, SERPINB6, ANK3, CCNY, LRRC26, ZNF34, ABCA8, LYZ, NIBAN1, ICA1, GLO1, PIP5K1B, SLC48A1, KCNE1, MAF, MYOM1, GALNTL5, POLQ, C1QL2, TBC1D24, ACOXL, C1QTNF5, FABP5, PGAM1, MAMDC2, TGFB1, LY6E, PPM1L, FBXL7, TFCP2L1, SCARA5, ACER3, DUOXA1, LEPROTL1, DNAJC10, MMP9, SOX10, DUOX1, COBL, ZDHHC2, GPR88, LMX1B, SLIT2, CLIC5, G6PD, PITX3, ZNF385C, SCN2B, POLH, APCDD1, SLC9B2, TSPOAP1, ACP5, MED12L, PDGFRL, SLC16A1, HSBP1, THOC7, PCDH11X, LAMA1, TAGLN, PARL, MPZL2, TGM2, CLCA2, TPI1, GALNT12, LMTK1, ANKRD34B, RRAGD, CCNH, DDX52, SYCP1, F12, LCNL1, FOXN3, SMS, CASK, CLTC, SLC15A2, KCNMA1, CDCA7L, EPB41L4A, FMNL3, TPPP, MMP12, BCL2L12, PRDX1, PLN, RAB38, PTGDS, MAG, CAPZA1, GLIS3, WASF3, LMOD1, ARR3, RGMB, EHBP1, HSD17B2, CDC42SE1, NUDT5, ABRACL, ZNF114, PODN, APOA1, S100P, ADRB1, CASP4, ADCY6, CTH, CXCL8, ILDR1, HS3ST6, DBX2, BTC, SHF, ARPC5, MLPH, PDLIM3, SYBU, MPP2, SNAPC3, SYTL2, AHCYL2, SLC22A17, WDR1, SPRY2, AZGP1, CLDN3, DNALI1, SMG5, ABHD17C, ENDOD1, PDZRN4, MELK, ENTREP1, SEC14L3, MAGEF1, PSPH, CD300LG, TSFM, SDK2, ADAMDEC1, IGFN1, PLD2, DKK1, MYO1E, AXIN1, TUBB2A, CTSZ, PHYKPL, BEST1, MEF2A, FRMD1, OXNAD1, FAAH, IFNAR2, TPRG1, PLCXD1, NOSTRIN, MOGAT1, ATOSB, CGN, HIF3A, LAMTOR2, PTPRN2, NRG2, ARFGEF3, CLDN9, NGFR, CYBB, COPS2, ADCY10, SLC23A1, MTUS2, POLR3K, NECTIN3, APRT, GPX8, VIT, SLCO1A2, TXNDC17, S100A14, SLC4A5, ANXA4, CYP27B1, PARP3, NR1H3, PPARGC1A, SPOCK2, ELAPOR1, FRMPD3, AUTS2, ACTA2, SERPINB12, UROD, ZMAT5, BLOC1S2, BHLHA15, CRISP3, TMTC2, CMTM8, MAP4, FSTL5, CPLX3, DYNC1I2, TIMP3, PRRT1B, SORCS1, BPIFB4, KERA, HMGCS1, SLC26A6, RIPOR3, KCNE3, PIP, KRT16, ACHE, PRICKLE2, CAPN13, NACAD, LAMC2, PNO1, ZBTB7C, STIL, CCL28, PACSIN2, AMD1, MAFB, SEZ6L2, TTC36, ADHFE1, SMIM5, PLLP, TMOD1, CXXC4, GPRC5C, LAMP1, PPP2R3C, DISP1, PEBP4, FGF7, ZNF274, ITGA8, KRT84, DGKD, MAPRE1, AURKA, CENPP, TGFBR1, NFATC2IP, SLC2A12, KRT3, SLC45A4, TBXAS1, AP1S3, SH3RF2, SDHA, TMEM45A, SSB, ARHGAP42, SPACA9, PCDH10, ACTG2, RADIL, KRT18, ACVR1B, TSPAN33, SMPDL3B, KRT77, ADAMTS12, PYGL, ETV3L, SERTAD4, LRRC3, KRT19, MDFIC, SPINK8, METTL1, ABLIM2, ASTN2, SIRAL1, PLD5, UFD1, DIAPH3, PLEKHS1, PBX3, STAM, NPL, ENPP5, COL4A5, NLRP10, RRM1, LYPD5, FAM107A, COPB1, GREM2, RTL6, RASGRF1, ATP1B1, FAM174B, RIT1, WFIKKN2, CSF3R, BNIP3, HEY1, HEMK1, RASL12, FGF9, SETD9, SLC6A8, TPPP3, TMEM210, PSMC6, ENAH, RGS6, LMTK3, CAPN1, PSMD6, KIAA0408, STT3B, TONSL, AZI2, WWP1, POLR2B, TENT5A, DSE, SLAIN2, RHOBTB3, CCNE1, PFN1, LGR5, ZDHHC9, CD180, KCNJ16, BMAL2, KDELR3, CRABP1, ERO1A, KRT6C, SHCBP1, ACSS1, MSRB1, S100B, TIMD4, PPP2R2C, NRXN1, PRDM6, ABHD11, JUP, NTRK1, OTOP1, SULT4A1, GNAZ, CNKSR2, S100A6, RHOC, PLSCR4, TNC, PRR15L, CLIC4, GFRA2, SLCO6A1, PPP1CA, WDR7, HK2, ARHGEF15, EPHX4, CKMT2, PDE3A, ALCAM, SATB1, COPZ2, EPB41, CPNE3, MARK1, AASS, CERK, STRC, ATP6V1B1, ATL3, SLC9A5, TFAP2E, CAMKV, FPGT, CRACR2A, DLG3, CIDEA, MARVELD3, SMAD2, CDK18, NEDD4L, UBQLN1, TNXB, PGK1, ORAI2, SPINT3, GFRA1, CHST4, ARHGAP19, KCNJ3, YWHAZ, AEN, SERPINA3, ESM1, TXNIP, BRINP2, SMPDL3A, SEMA4A, TNKS2, CAPG, LRRTM1, HACD4, RNF207, TMEM14A, SRXN1, HTR3A, AVPR1A, TDG, KLHL4, TPM4, MTNR1B, HRAS, COL17A1, SMARCD2, TGFB3, PGAP4, GPRASP3, SLC38A1, CHPT1, AP2S1, BMP4, RAB31, PTPRU, SPOUT1, HEPACAM, POPDC3, LINGO1, ATP1B2, KIF1A, IFNE, GSC, SLC9C2, FAT3, EFR3B, POU1F1, APOC3, DPYD, SLC38A5, MAP2K1, PRX, TMEM25, CDYL2, ACTR3, TAS1R3, CILP, AGTR1, DUSP6, ATP6V1E1, TAGLN2, SLC38A2, EZH1, TMEM117, UBXN11, SERINC4, PRRT4, AZIN2, TMEM116, CFAP99, EPB41L4B, P2RY4, SLC49A3, AQP6, SCAMP5, HDX, MMP3, PWWP3B, CCDC149, HADH, PSMA5, RASL10B, SKP1, ZFYVE28, TSPAN8, MCFD2, NUAK2, NPAS4, FLNC, CRIM1, MCCC1, ADRA1A, ACSL1, KDM5B, GAL, NTS, TLR8, ZMAT1, HIGD1A, TSC22D3, PDE6A, COL13A1, ASCL4, THRA, NTRK2, TMPRSS12, HMCN2, STEAP3, CCT6A, ARL5B, INVS, THSD7A, EPHX2, DSCC1, NRBP1, SLC67A1, ADAMTSL4, SFRP5, BCAS1, PRC1, PAQR5, FAM162A, UPP1, PPP1R1B, SELP, HOMER3, SGPP2, SPATA17, ST8SIA2, SQOR, CFL1, SC5D, RIMBP2, COQ8A, NAA11, TIMP1, PTEN, PRSS36, RIPPLY3, ATP2A3, CDO1, DHTKD1, RPAP2, SHROOM3, PTPN21, SNTG1, CLIC2, HLF, IMPA2, MYO1B, GRIP1, GK, MBNL1, TCF7L1, SVEP1, DOK7, PRLH, FHL5, GPR158, OTUB1, NEO1, HAMP, PSME2, PAQR7, STAC2, FBLN5, ADGRF3, AQP5, SYDE1, TMEM79, ABHD17B, PGD, TGM5, SOCS3, MBP, CD19, PCP4, DYNLT2B, PXMP2, CLDN7, ANKRD35, MBD2, COL19A1, TRPV4, PLAUR, ZNF706, KALRN, COTL1, PIGA, NUDT22, CCDC170, KLHL13, CRABP2, DCSTAMP, TNS3, SYTL4, PNPLA8, TMC6, COA6, NR2F1, SEMA3C, SERPINA9, DAPK1, LPO, PI3, RAD54L, RIGI, SUGCT, APBB1, FMO5, WTIP, FCHO1, KRT6B, MAP4K4, SIX4, GNL3L, RAB5A, TMC3, NT5DC1, DRC10, CARHSP1, IMPDH1, FBXO27, HSPB2, GPD1L, APLP1, SEMA5B, ATXN1, SHANK2, GFPT2, MEIS2, DQX1, ZC2HC1A, TBCB, BIN1, NRG4, TFEC, NCAM1, CBX8, HIBADH, COXFA4L2, SIX2, GLCCI1, RTP2, TFRC, ERAP2, ARL4C, PCK1, DOK6, ATP13A5, PROKR2, BHLHE40, SPTBN4, ANXA5, RTN1, COL11A2, SPRYD7, POU2F3, CCSER1, EXTL1, ANLN, MIPOL1, KRT5, CA12, ID1, THBS2, PRKAR2B, VRK2, ARFGAP3, KAT5, GRIA1, DISP3, DYNLL1, DNASE1L3, NAALADL2, BZW2, GCNT3, ESRRG, FCHSD2, RALGAPA2, NTF3, GSTM3, KLK6, TCEA3, LTBP1, TPM3, MSR1, SECTM1, ABCD3, TRNT1, CACNA1D, BORCS7, BEX4, ASRGL1, MACROD2, PLXNB3, USP20, F13A1, YWHAQ, MCM4, ATP1A2, PRR13, P3H4, EIF3I, TCIM, TMEM40, OSR1, ATXN7L2, SLC6A20, KIF11, CDC16, HSPA12A, SYCE1L, VILL, PLEKHH1, TMC8, RASD2, SFN, HDAC1, PKIG, SIDT1, SRCIN1, HAX1, SERPINA5, IL1RAPL2, FXYD5, HIF1A, SH3BGR, S100A2, ANGEL1, NDRG1, THBD, CCDC81, BCKDHB, EYA1, PARD3B, CPSF2, CDH19, LGI1, PADI4, GAPDHS, ITGA6, ZNF668, FAM110C, PLAU, RAB42, GRIK2, RUFY4, MYBL2, MYO10, ALKAL2, EPB41L5, PMAIP1, SLC37A1, CLYBL, S100A16, KCNQ4, ERBB4, MGAT3, MMP1, MITD1, DHRS2, DYNC1LI1, TSPAN12, SCNN1A, GJB1, VAMP2, ACOT11, LURAP1, HSPA4L, GPRASP2, MMD, CATSPER2, ZNF550, SCEL, TMEM150C, TREM1, AP2M1, SEC14L2, BCAR3, LGR6, KMO, PDCD6, POU2AF3, RBP2, OXCT1, MAVS, CIT, SBSPON, THEM6, CYP2S1, CORT, SNTB1, CLEC7A, CDHR2, SVOPL, SPDEF, SLC44A3, ZNF660, KEL, RECQL4, PIR, SH3BP4, CHRNA2, MLF1, SYT12, DACT2, XKR8, SH3GL2, FSCN1, KRT14, KRT76, CAMK1G, KRTAP15-1, MYRIP, SLC12A2, IDS, ATP11B, ADCY8, EPHA7, RAB1A, OLR1, SYNJ2, SPINK5, PELO, MAGI2, SLC35A1, C1QTNF7, GFPT1, EIF4G2, DIRAS3, CENPV, MYLK, DOCK4, NKX6-1, STAM2, NAP1L1, FOXA1, TBX20, CLDN8, LTA4H, TTC39C, SYNE1, NR3C2, ITGB4, EPS8L3, CNFN, ALDH6A1, IQGAP2, ANKEF1, SERPINB1, CD47, RHBDL1, PLS1, PEG3, MEDAG, CYRIB, IL21R, PRSS35, CLSPN, PABPC1L, PDE3B, PCYOX1, ZC2HC1B, ELF5, NPR1, CBX7, SFXN1, HSPA2, SLC6A4, ATP2B2, GSG1, TCF12, KRT75, FAM234B, COL22A1, PRNP, ADORA2B, MX2, MAPK13, LEPR, PATL2, MASTL, DNMT3L, ISL1, WSCD2, MMP11, PIRT, PKP1, CDK2AP1, TSC22D1, SHOX2, LINGO4, SYT7, AOX1, NAA15, CA2, CPEB1, DNHD1, SOD1, TUBB6, PSME4, SLC60A1, INSR, SSBP1, ESR1, B4GALT1, IQCN, MAPK10, GOLGA7, PPM1H, PRG4, PLA2G4D, RAB13, ZDHHC24

Column: pone.0232189.s004.xlsx-Sheet2-gene_symbol
Caption: upregulated (0.20–2.77) and 945 downregulated genes in IBH-LE (-0.20 - -2.14) (S1B Fig and **S3 Table**)  (XLSX)  Click here for additional data file
Genes (1232): KCNJ15, ST8SIA5, SLC4A5, CXCL8, MBP, STAM, TULP1, ENPP5, TAPT1, SLC23A1, F13A1, PLS1, DKK1, SLC22A15, RHBDL1, CTSZ, IKBIP, PDE3A, PGK1, ARSI, PRDX1, CYB5R4, CFAP99, RIGI, PSPH, COL6A3, GPD1L, BAX, ACSL1, PLAU, RAB38, SLC47A1, NPL, SELP, DBX2, TCIM, ORAI2, CGN, EPB41L4A, CCDC192, SYDE1, MYO1E, SHANK2, TMEM25, TMEM182, CRABP2, CCNE1, ACSS1, TPPP3, ARHGAP28, PRKAG3, SLC9A5, JRK, MARVELD3, HSPA12A, S100A6, SYNE1, EPB41, NEO1, TPPP, CASP14, ASTN2, GRIK2, APOA1, GPR37L1, TGM5, GSDMD, CDKN1A, IL12RB2, NUAK2, MYO10, ADGRB1, OTUD7A, ARHGEF38, RBP2, AFMID, BMP4, PPP2R3C, PSME4, TPI1, KIF11, VEPH1, PSMD6, ADRA2A, TSC22D4, MTFR2, ISL1, EIF3I, AP2M1, JUP, EXTL3, DOK7, RALGAPA2, MAVS, CPLX3, SPC24, CACNA2D1, NGFR, PITX3, CD180, SFXN1, CBX8, ACTG2, DISP1, ZMAT1, INF2, ANGEL1, IPO11, FN3K, SLC2A4RG, PPA1, PIGA, PDLIM3, MSRB3, KCNE1, TMC4, PGD, PTHLH, ATP2B2, PDE6A, BTC, SLC15A2, TRIB2, POLH, TBX4, APBA1, SLC26A11, FSTL5, PIP5K1B, CLIC5, TRPV6, CBX7, PCGF3, SLC9B2, PTPRU, PLA2G2D, ADAMDEC1, CLEC7A, THOC7, NEDD4L, BTNL9, MCM4, ZFYVE28, TMC6, PDE3B, ZNF660, NXPH3, TMEM150B, NRBP1, NME2, SFRP5, GLB1L2, PPARGC1A, FRMD1, ACSL5, GOLGA7, SERINC4, ZBTB7C, MX2, AZIN2, TPM4, DLG3, NIBAN1, FCHO1, CDK18, CELF4, PODN, MSR1, HACD4, FBXL7, TFRC, F3, GPX8, CHCHD1, TRPV5, SPRY2, KCNA2, PLA2G12A, THSD7A, CARHSP1, P3H4, ENPP4, PHOSPHO2, AFF2, ASB5, MTHFD2, CAPG, MDFIC, MLPH, CD47, DUSP6, KLF11, COL17A1, FAM107A, NECTIN3, TRPV3, ARR3, SERPINA5, SGSH, PTPN21, RFX2, SLC37A1, GLIS3, ELMO1, SPOCK2, LRRC75B, LGI1, DHTKD1, SYT11, RASL10B, ITGA1, ADAMTS12, MAP2K1, KMO, ADGRF3, ATP13A5, GFRA3, PARD3B, LIMCH1, PPM1L, SH3RF2, TAGLN2, CDH19, ZDHHC24, AP1S3, LINGO1, ACP5, PLA2G6, CDC42SE1, ZNF316, WSCD2, TESC, TREM2, ATP1B2, RIT1, ABCC4, PAK1, PHLPP1, ARSJ, EMP2, PSMA5, EVL, SYT7, EFR3B, CCND1, RPAP2, CYBB, KLHL13, HID1, SLC25A12, TRNT1, SLC67A1, PPP2CB, DPYD, LAMP1, SHF, OXNAD1, APBB1, MEDAG, TCF7L1, C1QTNF7, UBQLN1, TGM2, NRG2, ASCL4, RGN, PTEN, SLC35F2, ITGA8, SLC14A1, ERAP2, GALNT12, RASL12, GABRA2, ADAM8, RAB31, PKP2, EBP, PRKAR2B, ID1, HEY1, ESM1, SLC45A4, TMEM117, MYLK, PSME2, PI3, SFN, DPP4, PABPC4L, TNIP3, SLC49A3, CSF3R, POPDC3, TMTC2, CYRIB, SMAD2, SLC25A41, CMTM8, RHOBTB3, ANKH, MMP1, MPPED2, SIX1, RORC, RRAGD, HK2, PSMC6, TAX1BP3, COBL, RASGRF1, TBX20, IL13RA2, ANKRD34B, STEAP3, CYP2S1, ECE1, VSIG4, FGF9, CLCF1, PKM, PDE8B, EHBP1, ACOXL, DSG3, ACVR1B, SCARA5, FMO5, OXCT1, PPM1H, MYO3A, KCNMA1, UNC13D, ACOT11, SRCIN1, NSG1, FLNC, PLEKHS1, SNTB1, ACTA2, AP3M1, MRPS10, STEAP4, MMP9, KCNE3, NAALADL2, PWWP3B, ZDHHC2, ABHD11, ECI2, TPM3, CD19, POU2F3, SMARCD2, ADGRD1, COA6, NAA15, KIAA0408, PLCH1, NTF3, SOCS3, ADRA1A, SLC25A23, ATXN7L3B, AASS, AHCYL2, LRRC18, LMTK1, GAPDHS, GREM2, LMOD1, PRRT4, KCNJ16, PRDM8, JPH2, ABCD3, ARRDC3, UPP1, RGMB, APCDD1, ZSCAN26, HCN1, PLEKHH1, ADAM12, ACHE, CHST4, OTOGL, B4GALT1, ANK3, WWP1, ANXA4, SLAIN2, DPY19L1, CLSPN, GAL, TTC39C, OTOP1, VRK2, HDGFL3, FOXP2, NTRK1, CAMK1G, IL25, KHK, SCD5, APRT, SIX2, CASK, HAX1, GSTM3, VIT, LAMTOR2, TENT5A, DSP, KRT3, SYCP1, ENAH, BPIFB4, SMPDL3A, GSC, ADAMTSL4, CFL1, SLC22A17, ITGA6, IQCN, CFTR, GLMP, FAAH, CLDN9, AP2S1, SYNPO2, DUOX1, PLCB4, APOC3, PGAP4, MPZ, MLNR, ACTR3, IER3, SLCO6A1, RIPOR3, EXOC5, F12, WDR7, TSPAN1, DCSTAMP, MAFB, RIMS3, DEFB4B, DPEP3, KRT16, IL21R, PRLH, NR2F1, OSBPL10, NCOA1, GMPR, MMP13, PCDH10, SHC3, SLC39A8, POLR3K, PRR29, ELF5, TNC, TMEM178B, PRX, RASD2, SERPINE1, RAB5A, DYRK3, SMPDL3B, HSPA4L, LDHA, FAIM2, SF1, WASF3, P2RY4, NPC2, OGN, TUBB6, PLAUR, ANLN, RIMKLA, DIRAS2, ENDOD1, HHIPL1, ZWILCH, MOGAT1, SC5D, IMPDH1, DRC10, SERPINB10, EPYC, CAMKV, TMEM116, RORB, CAPZA1, DIAPH3, TMEM79, ATP6V1E1, TFCP2L1, TMEM97, HIF1A, ABLIM2, PYGL, CAPN9, TMEM150C, KYAT1, EGF, PLD5, SHLD1, SETD9, IQGAP2, KAT5, TREM1, ETV3L, EYA1, BCAS1, GNL3L, PGAM1, YWHAQ, DYNC1I2, CDHR2, OLR1, NT5DC1, DHDH, NTRK3, CD300LB, ACADL, ST8SIA2, GFRA1, IFNGR2, CRISP3, COPB1, HSPA2, STT3B, FABP3, EPB41L5, PLN, CORT, SCCPDH, TSPAN8, NCKAP1, CLTC, ABHD16A, NRG4, SPACA9, CATSPER2, GRIK3, SPOUT1, DNASE1L3, CENPV, SMS, RIMBP2, PRC1, CLDN3, SGPP2, SLC19A3, MMP12, USP20, LEPR, PARP3, TMEM14A, ADCY10, CDKN2B, CYP27B1, CCDC149, MAPK13, MAGI2, TCEA3, SERPINB12, PACSIN2, PSMB5, ATP6V1B1, CDO1, RAB7B, SBSPON, PARL, COTL1, NR1H3, PEG3, LRRC9, CAPN13, PTPRN2, SDK2, CXCL16, BNIP3, ZNF385C, COXFA4L2, MASTL, CNFN, PKP1, ETNPPL, RAB1A, SLC44A3, LTBP1, CRIM1, WFDC2, PRNP, PNO1, SERPINA3, USP15, CA8, CADPS2, ARHGAP44, KRT77, EML5, SLC12A2, NELL2, TMEM210, PCYOX1, SIRAL1, EFNB3, PRRG4, CCSER1, ICA1, MTHFR, TDG, KLHDC7A, IGSF3, LMTK3, BLOC1S2, CYP2B6, GPRASP1, RABGAP1L, NEXN, ACTR1A, FABP5, LGR6, KLHL4, GLB1, MEF2A, C17orf113, LINGO4, BIN1, MMP11, INVS, STIL, TAGLN, KEL, RNF19B, RHOC, GPRASP2, TLR8, SLC7A3, NDRG1, DISP3, HEMK1, POLQ, FBLN5, POPDC2, HAS3, ATP2A3, DSC2, CLYBL, CPNE3, MCCC1, MUC1, TMC3, NCAM1, EPS8L3, ZNF395, SEZ6L2, LRRC8A, SHROOM3, DNALI1, GFRA2, GRIP1, S100A12, IGF2, SYT16, SLC1A1, ESPNL, SERPINB6, CIDEA, BLVRA, PMEPA1, GNAZ, BEST1, ARFGAP3, THEM6, PLXNB3, HS3ST6, SH3BP4, AEN, ARPC5, RAB15, HMCN2, HIF3A, ADRB1, CILP, KRT84, MYBL2, SCN7A, NLRP10, CALML3, IL1R2, PLA2G4D, FAT3, PLSCR4, KDM5B, DNAAF6, MAP4, KERA, MMD, ESRRG, SHCBP1, AMD1, PIRT, HSD11B2, NTS, MGAT4A, NPR1, TNS3, GPRC5C, KRT14, RUFY4, TMTC1, HOMER3, EXTL1, ARPC2, TIMP1, SORCS1, EPB41L4B, NTRK2, FGF1, TGFBR1, G6PD, COQ8A, WNT16, KRT8, TMPRSS12, FSCN1, MAPRE1, PLCXD1, GNAI3, PAQR5, RAD51, ARMH4, RGS6, MPZL2, RTL6, HTR3A, SERTAD4, TMOD1, ENTREP1, MMP28, CDK7, TIMP3, PTGER3, SPDEF, SEC14L3, SORL1, ZC2HC1A, TSPAN12, SIDT1, WTIP, LTBP2, CDYL2, CYP2W1, SULT4A1, PROKR2, GUCY1B1, ATOSB, S100A16, ARHGEF9, DAGLA, CH25H, LAMA1, NAP1L1, SOD1, GAPDH, LRP8, PRSS36, FPGT, STAM2, S100B, SMIM5, HDAC1, LYSMD2, S100A11, AURKA, ADGRF1, ACTN2, TSPAN33, L1CAM, GALNTL5, METTL1, TGFB1, FBXO33, SYT12, LPO, HRAS, HEPACAM, CTH, LTA4H, SHOX2, VSTM2L, PDXDC1, GLCCI1, KLF15, HSD17B2, TOR1AIP2, FGF7, BCAR3, BST1, RTL5, FILIP1L, HEMGN, FAM234B, BZW2, ADGRG6, MTNR1B, MATCAP1, CPSF2, TFEC, PRICKLE2, TXN, ETV5, S100A14, CLDN7, PAX9, SLC9C2, UBXN11, NTNG1, TALDO1, AZI2, ERBB4, SLC38A2, CENPP, SCNN1A, AKAP12, SLC6A4, COL19A1, PADI4, PTGDS, CHKA, C1QTNF5, DOCK4, NADK2, ZBTB46, TMEM45A, COL13A1, CRACR2A, TBC1D16, EPHX4, BAIAP3, DUOXA1, RAB13, MAP4K4, CDK2AP1, HSBP1, MMP7, ERO1A, ILDR1, YBX2, MYOCD, GALNT13, TCF12, OSR1, MSANTD3, CKMT2, RTP2, SYNJ2, SERPINB1, TTC36, NOSTRIN, ACER3, AZGP1, NUDT22, THBD, RAD54L, MPP2, FKBP7, SLC26A6, MBNL1, PATL2, MAB21L4, CD68, BHLHE40, THRA, SLC38A5, C1QL2, TPRG1, ESR1, LIFR, TPM2, TFAP2E, SCAMP5, FRMPD3, SYTL4, LRRTM1, CIT, ZMAT5, PPP1CA, CACNA1D, CXXC4, HYKK, BRINP2, MLF1, CCDC170, PAQR7, ABHD17B, CCN3, UROD, KCNQ4, DCUN1D5, TMC8, FAM162A, GFPT2, MDGA1, CA2, FXYD5, BCL2L12, SYBU, ARHGEF37, GSG1, RPS6KA5, POLR2B, DNHD1, MYH11, CCDC181, MED12L, CCNH, IMPA2, SNAPC3, SSC4D, HMGCS1, CCNY, ALCAM, TSC22D3, ELAPOR1, SSB, HDX, MYB, AVPR1A, SMC4, ADCY8, TBXAS1, MAP3K3, GALE, CGNL1, DDX41, PIP, CLDN19, EZR, NR3C2, DACT2, SEMA3C, SLC35A1, DOK6, TBCB, ANXA5, ADAM23, CCT6A, CHPT1, STRC, CNN1, CDC16, SPRYD7, SLC60A1, FADS6, VEGFC, CASP3, MAG, SPINK5, STAC, PTN, IQGAP1, PLPPR4, DYNC1LI1, RADIL, SSBP1, FZD1, KCNJ3, CLMN, HAMP, GPR158, ATP11B, CLIC4, MOCOS, PHYKPL, SH3GL2, RTN1, KRT6B, SLCO1A2, DHRS2, PRG4, ALDH6A1, GCNT2, OLFM1, HLF, CAPN2, MAF, ADORA2B, DSCC1, ADHFE1, ITIH4, UST, VILL, ABCA8, MME, PKIG, MYRF, ANKEF1, LCN9, LURAP1, ORC5, PCP4, EIF4G2, CERK, MIPOL1, FOXN3, SLC17A5, PLD2, SRXN1, LAMC2, LMX1B, EPHX2, RIPPLY3, GPD1, FAM162B, ENO1, LRRC26, GTF2H4, ATP1A2, RECQL4, SVOPL, BMAL2, SLC6A8, QSOX1, TXNIP, TNKS2, GLO1, B3GNT5, CYP7B1, MYRIP, PPP4R4, ARHGAP42, SPATS2, TRPV4, MICU3, PLTP, TLE1, SEMA4A, MAGI3, VKORC1L1, PPP1R36, MGAT3, MMP3, ETFA, TSFM, SCEL, PCK1, APLP1, RNF207, SDHA, CDCA3, SATB1, ATL3, ACTC1, EZH1, SYTL2, MAPK10, CCDC81, RAB26, SLC2A12, COL4A1, COPS2, TONSL, SPTBN4, MTUS2, SLC6A20, KDELR3, FHL5, KLK6, SYNM, DSE, OLFM4, MBD2, RRM1, HADH, ARFGEF3, SEMA5B, CD300LG, S100A4, KIF1A, ORC1, TXNDC17, AXIN1, PPP1R1B, YWHAZ, MSN, POU1F1, ZDHHC9, NPAS4, ERLIN2, SIPA1L3, SLC16A1, MEIS2, CACNB1, ATP1B1, CSNK1A1, CNIH4, CLCA2, GFPT1, WDR1, MYOM1, SLIT2, EPHA7, TUBB, FAM174B, BCKDHB, PNPLA8, LYPD5, ADCY6, THBS2, RHPN2, DDIAS, ARRB1, ZC2HC1B, NKX6-1, ANKRD34A, PPP2R2C, TSC22D1, TTPA, KRT75, SIX4, CHIT1, PLLP, AOX1, INSR, ARHGEF15, PDGFRL, DGKD, BAK1, GPR88, OSMR, CNKSR2, PRCP, MEGF6, FCHSD2, FOXA1, CLASP2, KLHL5, SUGCT, MB, HSD17B1, GRIA1, ZNF706, ERLIN1, CDC45, SKP1, TMEM40, GARNL3, AKR1A1, LGR5, CA6, FHL2, NUDT5, PLOD2, LY6E, DYNLL1, WFIKKN2, PPP1R12B, SDR9C7, TGFB3, KCNN2, SECTM1, HIGD1A, AUTS2, POU2AF3, CA12, SMG5, LYSMD3, CLIC2, CCL28, SLC38A1, PIR, ARL5B, SCN2B, DDX52, SORBS2, DNAJC10, ARPC3, GREB1L, ZNF668, CASP4, DAPK1, GCNT3, LYZ, HIBADH, ITGB4, SLC7A5, TNS1, TAS1R3, GNMT, ANXA9, GBGT1, SVEP1, ACSM3, MARK1, ATP10A, AGTR1, FBXO27, MAMDC2, CAPN1, SPATA17, FMNL3, CDCA7L, LTBP4, TAT, PDZRN4, MITD1, PRDM6, RARB, UFD1, LRRC3, KRTAP15-1, MYO1B, MACF1, SNTG1, MELK, TFAP2B, NFIX, DQX1, DSG1, GPRC5A, ZSCAN25, COPZ2, CATSPERB
